Paper: PMC10925132
Source: Rummagene, which extracts columns of genes from supplementary tables. Genes are given as human symbols even where the study used another organism, and not in the table's order.

Column: NIHPP2024.02.21.581452v2-supplement-1.pdf-4-human_gene_symbol
Genes (16): CDIPT, DDOST, EIF5, FHIP1A, FOSL1, ING4, KLC1, OCIAD1, PRPS1, RAB1A, RAB9A, SLC5A9, SMARCB1, SPAG9, SRM, UBE2K
